Paper: PMC12748355 (part 2 of 3)
Gene lists read by software from the paper's tables and supplementary files (Rummagene). Names were converted to human gene symbols, whatever the organism studied; row order is not kept.

Column: 12672_2025_4173_MOESM2_ESM.xlsx-CD-GENE
Genes (910): ERAP2, YY1AP1, COLEC10, GLB1, MALT1, CCDC170, TAX1BP3, TLCD3B, DIO2, PCM1, LSP1, KIF11, CAMK2G, CLK2, TMEM201, KLHDC1, TSTD1, TMEM69, HOXC12, CAPN13, IFITM2, KIF25, GPR17, GPR65, AKAP9, KLF5, HORMAD1, TCAP, MRPS18A, SYCE1L, PDE2A, GPBP1L1, ACO2, KCTD9, PIGT, DCT, ANO7, NOL3, ENO4, DCAF16, LAYN, APP, BCL2L11, INSL6, C17orf67, PCDH17, C1QTNF12, FAR1, METTL2A, NAPEPLD, MEF2C, TOX3, CEP295NL, GOT1, ZNF420, CPSF3, ADCY3, FCGR2A, SERPINB7, RICTOR, SEC31A, STAT3, MIER3, EEF1A1, PGGT1B, POLR2F, RAPGEF5, SBK1, TAS2R38, CDH5, ATP11B, ATF7IP, NXPH4, PDPK1, S1PR3, SHTN1, FGF10, SLC25A11, SRP54, APOBEC1, ZNF839, SMIM3, C19orf44, CIITA, AAGAB, RIF1, RGS4, HDLBP, LHX5, BPI, SERPINA1, MAN2B2, UBQLN4, ZNF684, CSF2RB, NRIP1, CYP2C9, RBM6, HTR4, ZNF300, OR5M10, DYNLL2, NUCKS1, ARHGAP45, YWHAQ, RNASEH2C, IQCF6, ADAMTS13, TIFA, CRY2, ITPK1, IPMK, ZSCAN25, ZNF221, PTRH1, RDH8, GMEB2, MSTO1, NAGA, IL10RA, CH25H, SEPTIN2, CDH3, SLC2A10, STK24, IPO8, ABCB10, ZNF318, DNAJC5B, SGIP1, SPG21, RTEL1, SBNO2, AHRR, COPB1, SETDB1, CAMK2A, ZBTB46, CERS2, TMEM170A, PPIL4, ATP2A1, IKZF3, NPDC1, EMSY, SERPINB5, EGR2, SLC10A1, HNRNPLL, NREP, CCNL2, PEX13, IL33R, SLC9A4, CYP2R1, MCU, PLEKHH1, CADM2, MARK3, DUSP16, TNS1, TUSC2, FAM53C, TMEM270, CHSY3, NFE2L3, RIN3, ZNRD2, CACNG1, USHBP1, SLC20A2, HES2, MUC12, DAG1, SSBP4, SLC16A14, TECPR2, SETD9, CHP2, THADA, TBC1D22B, SLC28A3, PEX11A, PNN, CCDC28A, EYA3, ZFP36L1, TPH1, CHRNA2, MKX, TMED4, RBX1, FAM227B, ZNF568, OGDH, BAD, LCORL, CPZ, MAP1S, EFEMP2, STK25, MTMR6, PRKAR2B, GPSM1, DGKE, EXO5, PTRHD1, SP3, OS9, ALDH2, SECISBP2L, RASSF6, IL36G, PLBD1, C16orf95, IPPK, SCAMP3, CXCL8, PDSS2, PIK3R1, BACH2, AHNAK2, ESAM, NEFH, LGI4, ATP5MC2, CYBRD1, BTAF1, SHISAL2A, MRPL23, MST1R, TMEM74, CNBD2, NHEJ1, RSPH6A, CCDC91, WNT4, LITAF, CD1A, SH2D4B, NCF2, PTGER4, TUBA3D, PLGRKT, MED24, RNF123, TDRKH, ECHS1, PKHD1L1, NIPSNAP1, WDR53, GYS1, ZNF365, MRPL11, TUBD1, RET, OTUD3, LY75, VLDLR, SPMIP7, TMEM125, C5orf34, CSF3, FXYD3, ANXA10, MAP3K5, DAP, EFR3B, ARHGAP10, PLA2G2E, TYMP, PRKCI, ALDH1B1, USP4, RNASET2, MRGPRX3, CASC3, AK4, PTS, PDE4A, PRDM1, POMC, HCAR3, MAST2, RHBDD2, ZNF837, TUBE1, CCND3, RAB29, RORC, AMY2B, NF2, BANK1, TMEM60, MZT2A, IL1R2, RAB5C, GON4L, C10orf105, NCOA1, P2RX5, ADO, ARHGEF12, MAP3K1, USP36, SP2, SPMIP2, ARNT, LRPAP1, EHBP1L1, LRPPRC, TRAF3IP3, CACNB4, CDH1, MARK1, SPACA7, SANBR, PLEKHH2, TMBIM1, C1orf141, CACNA1S, RAB19, ATG2B, CAMSAP2, REXO2, KLHL27, KAT5, KRT34, KCTD3, GNB1, AKAP10, ZDHHC5, CARD9, ZFP91, HGF, UBE2L3, MAPKAPK2, TBX3, RBM34, TIMP2, CUL2, SLC6A20, KLHDC8B, CAPRIN2, FGFR2, PLEKHM1, SMPD3, TDRD1, STMN2, PSMD11, PAIP1, MACROD2, ASH1L, DOK7, DENND11, CEBPZ, ACTR1B, SP140, REXO4, ZFTRAF1, NEDD4L, IL27, RNPC3, MTAP, EXOC5, AGBL4, CDC37, PLD4, SCNN1B, NOTCH1, FAM149A, PGAP3, FGL1, TMEM267, MAP4K3, TRIP10, MAPK8, ARFRP1, LDLRAD3, ZFP90, RALGAPB, SNAPC4, ACBD3, SLC22A4, ARPC2, ATXN2, DNMT3L, FGF7, IL22RA1, HMMR, TMEM62, OCM, MARCHF5, OR52E8, RBM39, MAPT, LAMB1, PEX7, SRSF3, ZDHHC4, KCNK17, HID1, SPINDOC, APBB1IP, CYTH1, TGFBR2, DAGLA, HCN3, USP3, KIF3A, RHPN2, SMARCE1, C11orf42, PHF20, GYPA, KLRK1, PIDD1, RSPO3, RCCD1, CDH22, RASA2, ADCY7, CDKN1A, ADAM17, ZMYND8, CIDEA, TBC1D24, GBP3, GOSR1, SDHAF2, TNRC6A, PPP2R5E, ARMC2, TOR3A, ZAP70, PAMR1, RPL3L, ZNF248, GBA1, EHD1, NOD2, ZNF274, SLCO1A2, NEU4, IRAG1, S100A3, NOTCH2, IHO1, LRP1, INTS15, EFNA1, ERP44, MED16, DERL1, RPL22, ARHGAP9, SLAIN2, GPR137, FOSL1, OR4C5, DGLUCY, CDC42, GOLPH3L, SCYL1, MITF, KEAP1, CTSS, TNFSF11, R3HDM2, ZNF789, NEK10, ERGIC3, CHAC2, SLC1A5, SPIB, ZNF345, KLRC1, BCL2L15, CEND1, GLIS1, SPATA19, CCNT2, PRR5L, NUP133, SYCE2, FREM3, KIF21B, MLLT10, GPATCH2L, SMAD3, PNPLA2, CROCC2, SMIM24, OR5AR1, IL12RB2, C11orf21, GPR139, PIGU, HIP1, BICRA, NFATC1, ZNF439, RETREG3, GPR78, BACH1, CXCR2, NSRP1, BECN1, PARG, SLC9A3, TEX9, TCF3, OSMR, ERRFI1, CTXN3, CRHR1, USP19, CPNE1, SLC22A5, ITLN2, GUCY2C, LTBR, ZNF585B, MICU1, TPRX1, ICOSLG, SLC26A3, MAP4K4, SRSF5, SH3RF1, SLC35D3, KRTAP5-11, MANEA, GLYR1, TGM3, MUC17, PILRB, CNGA4, YBX3, XPO7, ZMAT5, IFITM3, CFDP1, CSN1S1, MOB2, PHTF2, FBXL7, PLET1, SH2B1, LAIR1, BCO2, CR1, RTN4RL2, ASGR2, RPA2, ITGB1BP1, CATSPERZ, FN3KRP, FARP2, SELL, PLOD3, TRMT61A, ESPN, FDPS, TEF, GPBAR1, BUD31, LPAR2, PMPCA, ACTL6B, GSDMB, MED31, AP5B1, CCDC81, CNTNAP1, RMI1, UBR7, AKAP11, CCDC74A, YIPF3, ACER3, CD244, MED13L, WBP11, BEND3, GREB1, TG, DROSHA, FGF19, MIGA2, FAM186A, YWHAE, TP53TG5, YOD1, ATP5PF, BSN, PTPRJ, SDF4, SMG7, FERMT1, RUVBL2, ATAD5, ASCC2, NECTIN4, RACGAP1, UBE2T, GDF15, FAM117B, GP6, HSD17B3, XPNPEP3, CENPO, MSANTD2, PFKFB2, SMAD4, HOXA9, IRGM, HDAC7, DMWD, PBX4, LMNA, DTX3L, ANKMY1, PJA2, ELSPBP1, TLR3, WEE2, SH2D4A, RPH3A, SNRNP48, NOL4L, ETAA1, SGSM2, CTSK, PILRA, LRRK2, C3orf62, AURKA, ING5, DNAJC27, RRN3, ADK, ITGB3, SLC25A20, RHOA, JAK2, XIRP1, IAH1, CRK, MORC2, FILIP1L, C1orf54, ZBTB25, SAMSN1, ZBTB7A, MAP2K4, TMEM151B, TMIGD1, KANSL1, OR10G7, SLC37A1, CMSS1, PLEK, SLC4A7, ZNF585A, ADIPOQ, LY75-CD302, MACROD1, ABHD11, ZC3H7B, PRKD3, LTBP3, THRB, PLIN1, MYO1C, BNC1, RBM12, MMEL1, CCDC92, CELA3A, RBMS1, RPS6KA5, DST, DTWD1, ITPKB, FERMT3, RGS14, CIMIP7, NSUN4, CPEB3, NFATC2IP, NAALAD2, DENND1B, TPO, C9orf40, SP110, EBF1, KPNA1, RAMP2, CSRNP1, TNNT3, FCAMR, DBNL, MAP3K10, MEX3A, EPB42, TRAIP, DNLZ, CKB, PKLR, FCGR3A, LRP3, HINT1, SESN1, SLC44A1, CDYL2, GBP4, SAG, GSTM3, ACSS2, DUSP8, PSMD3, RIC8B, LNPEP, NCEH1, HNF4A, DNMT3A, MGAM, ARHGEF11, COQ8A, ACADL, ROPN1L, ISYNA1, PLCG2, LIMA1, EPHA5, SPATA3, RPS6KA1, LNX2, GBP1, PPP2R3C, LHFPL2, DBNDD2, CDC42SE2, MRPL20, DNMT1, TAB2, INTS11, JPH2, SCN2A, IFITM1, DCLRE1B, ST6GAL2, GRK4, TNFAIP1, LSM3, ELF1, TOP1, SULT2A1, CEBPZOS, KRT40, VDAC3, NCAPG, TCEA2, ACOT7, CYP3A5, STIP1, PKIB, PTCHD4, CCRL2, PIGP, ZFP69, DKK2, SEMA3F, BRD7, LRRD1, PUS10, OAZ3, AUH, BRAP, MYBL1, HDGF, ELL, CDCA4, DOC2A, KIF3B, OVOL1, RPS6KB1, ASAH1, RPS13, DOCK5, RAG2, HNRNPAB, SIGLEC5, ZNF829, FAM220A, PTPN11, ATP6V1G1, ERLEC1, ACTR2, BSCL2, RMDN2, KLRG1, ENTR1, SKIDA1, CCDC88B, FOSL2, SMCHD1, FADS3, SLC23A3, SERTAD3, PDLIM4, ENTREP3, BRD4, ERAP1, PXT1, CYP19A1, CD6, CPVL, THAP9, UBE2F, SKP2, SULT1A1, C11orf71, TSHZ3, CYRIA, IP6K2, HSPA4, FTO, CYP51A1, HSD11B1, OAS1, DAP3, QRICH1, PNKD, GRAMD4, CLBA1, BLMH, SPDYE3, GATA3, IP6K1, ANXA5, PTGIR, NT5C3A, DMBT1, BICD2, CIT, KIF5A, IDE, SERBP1, TRAF6, TRAF3IP2, HELZ2, TNRC6B, TMEM258, MYRF, CLCN3, POLR2E, P4HA2, ARHGEF2, NICN1, UBE2S, NR3C2, SLC6A5, PDE4D, NUMBL, IL26, NSD1, FGFBP3, IL23R, MSRB3, NDFIP1, ZSWIM6, NKPD1, CDC25C, C6orf62, SACK1E, LILRA4, AMIGO1, ANP32E, NOVA2, TEX12, UVSSA, IRF1, HHIP, TOB2, FCN2, CARNMT1, TRIM46, CUL4A, TTLL9, ZNF664, GCDH, SLC17A9, SERINC1, FCHSD2, AGPAT5, RPS6KA4, SPAST, MARS1, WIPF1, PPFIA1, RPE, KDELR3, DHX58, NADK, CREM, CELA3B, NDUFAF7, PKIA

Column: 12672_2025_4173_MOESM2_ESM.xlsx-CD-SYMBOL
Genes (917): SCN2A, HSD17B3, FGF19, SPATA19, C5orf34, MALT1, CATSPERZ, UVSSA, EPHA5, ASGR2, UBE2T, HHIP, TOB2, TMEM125, LRPAP1, NDFIP1, SH3RF1, TAS2R38, ARHGEF12, NT5C3A, TG, PRKCI, CTSS, PKIA, TIFA, C10orf105, PPFIA1, DGKE, TUBD1, APBB1IP, GBP3, KCNK17, LSP1, AUH, MGAM, REXO2, PLEKHH1, IP6K1, IFITM3, SPMIP2, FAM186A, PSMD11, RBM12, PCDH17, LY75, FCGR3A, LRRK2, GUCY2C, NPDC1, WBP11, AMY2B, CPSF3, ADAM17, CCND3, GPSM1, GPR137, BSCL2, CHSY3, GSDMB, MAN2B2, RRN3, NOL3, PTS, SNRNP48, SCAMP3, YBX3, RMI1, SH2D4A, TEX12, DNLZ, SLC44A1, MED13L, MRPL20, ZNF345, CEBPZOS, ATG2B, ZAP70, GLB1, MIGA2, ITGB1BP1, HDGF, RAPGEF5, ERGIC3, ATXN2, SKIDA1, DTX3L, CIITA, CIT, ATP11B, JAK2, WEE2, NECTIN4, ITGB3, AKAP11, NEK10, KEAP1, TECPR2, BUD31, PIGT, STMN2, DENND11, MRPL11, OVOL1, CLBA1, ACTR1B, SMG7, ACADL, BCO2, HSPA4, CKB, IL33R, LHFPL2, METTL2A, TRAF6, PEX7, MUC17, KPNA1, SLC6A20, C19orf44, SLC35D3, LPAR2, USP3, C6orf62, CSRNP1, NSRP1, CEBPZ, AGBL4, PGAP3, PHTF2, MRPL23, AK4, ATP2A1, ZNF829, PXT1, SP2, MAP3K1, SERBP1, RNPC3, RCCD1, NHEJ1, TMEM60, SELL, CPVL, CAPN13, PDE2A, OR10G7, MAP3K10, RET, C17orf67, UBE2F, WDR53, NXPH4, IPPK, CDH22, LAIR1, GRK4, PTCHD4, HDAC7, ZBTB46, TBC1D22B, ERLEC1, NOD2, PDE4D, CNTNAP1, SYCE2, PDSS2, S1PR3, RHBDD2, CDC37, SPATA3, SCYL1, NAGA, IDE, ADAMTS13, MORC2, VDAC3, LRRD1, TRAF3IP2, PLA2G2E, OSMR, TBX3, AURKA, IPMK, UBE2S, PBX4, PLBD1, TNRC6A, OR5AR1, SLC2A10, SLC16A14, DCLRE1B, IAH1, ACTR2, ZNF221, CNGA4, MAP1S, ACBD3, MITF, MEX3A, ESPN, CCDC92, SLC26A3, CYP19A1, EXO5, HES2, ZFP36L1, ENTR1, TSHZ3, CDH3, SPAST, CAMK2G, HIP1, RASSF5, RAB19, FARP2, TOR3A, PSMD3, ATP6V1G1, PRKAR2B, RPL22, IL12RB2, ICOSLG, RORC, BRAP, NFE2L3, GDF15, CPEB3, THAP9, HNF4A, FBXL7, HOXA9, CPZ, STIP1, OGDH, SHISAL2A, SBNO2, DCT, ACOT7, ZFP69, ZNRD2, GPBAR1, ZFP90, ELSPBP1, FCN2, TMEM201, ING5, TOX3, OS9, SPINDOC, ARPC2, ARHGEF11, NCOA1, CCNL2, IRF1, RPH3A, CDCA4, C1QTNF12, IL10RA, TOP1, PNPLA2, CSF3, ARMC2, ARHGAP9, FGFBP3, CARNMT1, RPE, NSUN4, RASA2, CIDEA, CEND1, COLEC10, TMEM258, ESAM, APP, RAMP2, EXOC5, EHBP1L1, CAMSAP2, BACH1, CXCR2, EFNA1, OR5M10, SERPINA1, BRD4, IPO8, DYNLL2, TRMT61A, MCU, BAD, PRR5L, ANO7, PLEK, FILIP1L, PLGRKT, CMSS1, DAP3, NDUFAF7, ATP5MC2, LRPPRC, NF2, USP36, THRB, DROSHA, LIMA1, ALDH1B1, KIF25, SMARCE1, YY1AP1, SMPD3, RBMS1, CIMIP7, SERPINB5, YOD1, SERINC1, AP5B1, ECHS1, DUSP8, NOTCH2, CDYL2, RNASEH2C, RPS6KA5, RAB5C, PLEKHM1, ZFP91, GP6, IL26, MACROD2, PSMA1, DAGLA, JPH2, GLIS1, BRD7, KLHDC1, PPIL4, KLF5, BLMH, NIPSNAP1, ADK, PTGER4, KIF11, NOVA2, TPH1, CCRL2, CCDC170, HCAR3, MAP2K4, KRT34, EBF1, MAP4K4, PARG, CERS2, MSTO1, FAM220A, MAST2, MAPK8, RGS14, WIPF1, SGSM2, DTWD1, PMPCA, ANXA5, FGF7, DNAJC27, SDHAF2, FXYD3, FDPS, TNS1, ZSWIM6, ERP44, TNFAIP1, IRAG1, AAGAB, MICU1, SLC1A5, ADCY7, FGFR2, UBQLN4, SRP54, MTAP, PUS10, MAP3K5, ARHGAP45, TMEM69, TMEM74, ABHD11, ADIPOQ, SERTAD3, PLIN1, ERRFI1, FAM53C, SNAPC4, HDLBP, KLHDC8B, IFITM1, PILRA, ANP32E, DCAF16, XPO7, TIMP2, SH2D4B, POLR2F, ZNF839, SLC10A1, TLR3, TLCD3B, SLC28A3, CYTH1, EPB42, LTBR, DIO2, SESN1, RPL3L, PFKFB2, DMBT1, ITPKB, ZNF837, GPR17, ZNF420, CD244, USHBP1, ST6GAL2, GYPA, SLC25A20, RICTOR, LRP3, RTN4RL2, SACK1E, EYA3, RHPN2, RBM6, HSD11B1, CLK2, SLAIN2, ZMYND8, NUCKS1, NREP, DENND1B, PDLIM4, CRK, YWHAQ, IL23R, ADCY3, HORMAD1, RPS6KA4, PJA2, ZMAT5, ATAD5, SKP2, SMAD3, SP110, PKLR, CACNA1S, BICRA, SH2B1, TDRKH, C9orf40, LGI4, FREM3, RAB29, MYO1C, PTPN11, SIGLEC5, CYP2C9, CPNE1, NCEH1, EGR2, BTAF1, BNC1, CTSK, PAMR1, GBP4, IKZF3, SLC20A2, KLRC4-KLRK1, BCL2L15, GON4L, HTR4, PLCG2, OTUD3, TYMP, FTO, FERMT3, ETAA1, ANKMY1, BECN1, TP53TG5, XIRP1, MLLT10, LRP1, DKK2, IRGM, TCF3, TGFBR2, HNRNPAB, ZC3H7B, ARHGEF2, ATF7IP, DHX58, DNMT3L, GPR78, C1orf141, SBK1, P2RX5, RUVBL2, MZT2A, MED31, ISYNA1, GPR65, TEX9, PHF20, SAG, FAR1, R3HDM2, SMCHD1, HINT1, AMIGO1, SLC9A4, CRY2, CWC25, PDPK1, GLYR1, MYRF, GOLPH3L, BICD2, DAP, SSBP4, PEX11A, AHRR, ASCC2, PEX13, MSANTD2, DBNDD2, PLEKHH2, CHP2, ZNF585A, PTPRJ, PKHD1L1, FOSL1, SLCO1A2, CR1, KLRC1, DST, SEC31A, RBM39, COQ8A, HOXC12, AKAP10, PPP2R5E, MRM1, MAPT, LNPEP, WNT4, CD1A, FADS3, SPACA7, STAT3, KIF21B, PKIB, TGM3, FAM149A, PRSS50, KIF3B, TMEM170A, TAB2, TMEM151B, SECISBP2L, RIN3, CDKN1A, ACO2, REXO4, OAZ3, MMEL1, MKX, CYP3A5, CD6, PNN, CENPO, C3orf62, OCM, SLC9A3, NKPD1, BSN, NCAPG, CDH1, NADK, BACH2, DNMT3A, PRDM1, LMNA, MAPKAPK2, ERAP1, NOTCH1, GRAMD4, DGLUCY, SLC23A3, FCAMR, TUSC2, PIDD1, SLC22A5, GMEB2, POLR2E, AGPAT5, IFITM2, PCM1, CCDC88B, RALGAPB, RTEL1, SMAD4, TUBE1, TRIM46, DOK7, ZDHHC4, TRAIP, ZNF789, GYS1, ENTREP3, SPMIP7, TTLL9, RASSF6, TMBIM1, TNRC6B, ASH1L, TMIGD1, ASAH1, IL27, CNBD2, ELL, CACNG1, CTXN3, ELF1, SERPINB7, CDH5, CREM, XPNPEP3, C11orf42, RBM34, GOSR1, KLRG1, KAT5, CHAC2, SULT2A1, SDF4, SLC4A7, NOL4L, ENO4, MIER3, TAX1BP3, BPI, MOB2, SPG21, SULT1A1, POMC, AKAP9, ZNF568, PAIP1, CH25H, RAG2, ROPN1L, PTRHD1, ACER3, GPR139, GNB1, SHTN1, BEND3, SCO2, CUL2, TRAF3IP3, SPIB, SEMA3F, LILRA4, MED16, ARNT, MACROD1, PNKD, CDC42, SRSF5, SP140, ZNF248, EFEMP2, RGS4, RSPH6A, CLCN3, IL36G, ZBTB25, FN3KRP, LNX2, RPS13, CCNT2, GREB1, CHRNA2, RBX1, CACNB4, CELA3A, KRTAP5-11, ERAP2, MTMR6, STK24, EEF1A1, PLD4, OAS1, FGL1, ACTL6B, USP4, NICN1, CYRIA, ZNF300, C1orf54, FAM117B, YIPF3, RPS6KB1, RPA2, IL1R2, ZSCAN25, NCF2, DAG1, INSL6, RNF123, APOBEC1, MYBL1, CCDC28A, ARFRP1, SLC25A11, SCNN1B, GOT1, S100A3, TCAP, CYBRD1, HGF, CYP51A1, CRHR1, TMEM267, ITPK1, LHX5, IHO1, LAYN, CFDP1, ITLN2, ACSS2, TMEM62, GPBP1L1, ZNF274, DOCK5, FGF10, IP6K2, CCDC74A, NSD1, ALDH2, DNMT1, BANK1, KCTD3, PLOD3, VLDLR, QRICH1, KRT40, P4HA2, TMEM270, UBR7, ZNF664, SLC22A4, KLHL27, NAALAD2, THADA, EHD1, ZBTB7A, NR3C2, KRT222, OR4C5, NUMBL, PTRH1, CSF2RB, TUBA3D, PIK3R1, HNRNPLL, MEF2C, KIF5A, IL22RA1, DBNL, SLC17A9, MED24, ZNF684, INTS11, KDELR3, SANBR, TMED4, PLET1, MRPS18A, IQCF6, NEFH, CSN1S1, EMSY, LTBP3, ZDHHC5, KIF3A, DHRS11, RMDN2, CARD9, CDC25C, AHNAK2, INTS15, TNFSF11, ADO, MARK3, PPP2R3C, SMIM24, LCORL, PGGT1B, LAMB1, RIC8B, NRIP1, MST1R, CCDC91, CCDC81, NEU4, GBP1, NAPEPLD, KCTD9, EFR3B, PTGIR, DERL1, UBE2L3, LY75-CD302, RHOA, GCDH, CXCL8, SP3, SAMSN1, FOSL2, YWHAE, PDE4A, COPB1, GATA3, TPRX1, TBC1D24, PIGU, HMMR, NFATC2IP, SLC37A1, FERMT1, TEF, TNNT3, CAMK2A, SGIP1, CUL4A, TRIP10, MAP4K3, MARK1, SLC6A5, C11orf71, ABCB10, LDLRAD3, LITAF, DMWD, NFATC1, PRKD3, ZNF365, TDRD1, RNASET2, KLRK1, OR52E8, LSM3, SPDYE3, CAPRIN2, NEDD4L, GBA1, ZFTRAF1, DNAJC5B, HID1, GSTM3, ARHGAP10, ANXA10, HCN3, TPO, CDC42SE2, DUSP16, FAM227B, MSRB3, TSTD1, CADM2, RIF1, RDH8, FCHSD2, ATP5PF, RPS6KA1, ZNF585B, KANSL1, PIGP, CELA3B, SYCE1L, TCEA2, C16orf95, DOC2A, BCL2L11, RSPO3, RETREG3, HSPB9, CASC3, USP19, EPPK1, RACGAP1, SRSF3, ZNF439, MRGPRX3, STK25, MUC12, GPATCH2L, SETD9, ZNF318, MANEA, SETDB1, HELZ2, CYP2R1, PILRB, NUP133, OR2AG1, FCGR2A, C11orf21, SMIM3

Column: 12672_2025_4173_MOESM2_ESM.xlsx-UC-GENE
Genes (1162): NDUFA6, LRRC3C, ACYP1, NDUFAF7, MST1, ZNF837, PTPN11, ARHGEF38, PTPN2, AUH, MSTO1, CPSF3, ANKRD50, TANK, PSD4, HCN3, KAT6A, TTC9C, COX18, KLHL2, OR5H2, OR2AG2, CD1A, TCEA2, TCF3, DOK7, LYSMD4, SMIM24, TMEM38B, MAX, SIPA1L2, AVPR1A, ZFP36L2, NUSAP1, TEKT4, CD160, ASH1L, VDAC3, LRP2, ENTR1, GFPT2, DAP, ANKIB1, TCTA, DST, TALDO1, CYP19A1, ARHGEF2, CALML6, CPZ, NFE2L3, LAMB2, MAST2, CCDC81, ZBTB25, ADAMTS18, CYTH1, AHRR, SAP30BP, MRTFA, CELA3A, CRY2, CENPS-CORT, UBE2L3, CHP1, SERPINE3, MAPK3, RBM12, NR0B2, MSANTD4, PUS10, ACBD3, CTAGE1, FDFT1, ACADVL, RGS19, CISD2, RBM39, NOL4L, KIF3B, HOXA5, PMEPA1, SLC25A17, GPR78, INTS7, NUCKS1, NR5A2, RNASE13, FREM3, ELL, ZNF774, KLHDC8B, AKR1A1, FGFR2, KPNA1, CFAP68, NEK10, TNRC6B, TNFRSF6B, SPTY2D1, CKAP2, DNMT3A, CCDC7, TMEM192, GLIS1, NUP133, TMEM258, HRCT1, BCAR1, FPGS, NDUFAF2, LRRC61, ARHGAP27, C1QTNF7, PRR36, DNLZ, TUSC2, PPFIBP1, H1-0, LY75-CD302, FES, MED16, XKR8, HHIP, TPO, MAPT, IQGAP1, SYCP3, PRKD3, INSL6, B3GLCT, C1QBP, PRXL2B, MNT, CFAP100, DIO2, CR1, RGS14, GNPTAB, TMA7, MSANTD2, DDX59, NME2, CES4A, DVL1, SERBP1, ZNF33A, NCOA6, AURKAIP1, ALDOA, CPEB3, TRANK1, ITGB1BP1, NMI, GLB1, TRIOBP, CCS, YDJC, DCAF7, PLEK, SLC7A5, TLCD5, ACTR5, CIMIP7, GBA1, TRPC4AP, MRPS30, IDE, KLHL27, CERS1, ZNF687, RP1, SH2D3C, FEN1, CENPM, RPTN, NREP, PFKFB2, ACTA1, CRYBB3, HDGFL1, FCAR, OIP5, SETD2, MST1R, GNAT1, GPR180, NDUFAF8, PTH2R, MAN2B2, LAMB1, CDK9, UBALD2, PNPLA2, TRAF3IP2, GNB2, SCNN1B, SLC52A1, MLH3, SPATA19, CD244, NFATC2IP, IRGM, ANKRD35, PPP4C, ZFAT, MED8, RTEL1, GPR25, TANGO6, BBS1, ASPG, XPR1, EIF6, BANP, C4orf17, MRS2, PILRA, SMAD6, XRCC2, HELZ2, TSPAN4, LSP1, LRRK2, FAR1, RASSF6, KIF5A, EIF2AK2, CLDN3, WNK1, ERAP1, MBP, APP, FOXH1, USP36, MMP24, THADA, MAP3K1, NOTCH1, CCKAR, ADAMTS7, ANKRD53, SGMS1, C19orf44, RWDD4, MAP3K5, PTGFR, NSUN4, PARP9, TNPO3, MOSPD3, FOXK1, PEX11A, PPM1L, PTX4, ERO1A, MED24, ZNF433, KRTAP2-3, ZFP3, RABEP2, DERL1, IPO8, SRSF5, HGFAC, THAP9, ARHGEF5, MXRA8, TNNT3, TRAF3IP3, CLEC6A, SDS, HSPH1, COL7A1, PFKFB4, NSUN5, SYT11, ZFP69B, CIITA, AGPAT5, APOA1, TMEM252, HDAC7, SAMSN1, SMIM15, OR9K2, CARD9, GON4L, TPH1, CCNE1, CALR3, INO80E, DSTN, LRP1, SLC9A3, PKLR, ADGRV1, ATP6V0A1, NDUFAF1, ERRFI1, CADM2, CDC25C, KRT40, MXD3, MTHFD1, TFR2, HSD11B1, MYRF, ABCC3, ASB17, C1QTNF12, SLC28A3, UBA7, C2orf76, IP6K1, PAIP1, ARRDC4, BCL3, NRIP1, CARMIL2, TRIM4, CYP3A7, IPMK, MCCC2, ACSS2, C3orf49, CARD8, MYBL1, TMEM69, SNAPC4, SALL1, NXPH4, ILF2, GALK1, NEK9, SLC9B2, COX15, MRPL11, PRKAR2A, EXOC3, PLIN1, SPATA12, COPS5, FCGRT, SLC25A20, HNRNPUL2, KCNH4, HOXA11, BSCL2, MFSD6, MARCHF7, FCGR2A, SPCS3, MYO10, PGGT1B, ESPN, APOBEC3G, PEX13, CENPS, PDP2, FGF10, MOGAT2, ORMDL3, SLC10A1, B3GALNT1, CELF5, COL6A3, IRF1, AHCY, SPPL2C, PTGIR, PTCHD3, CSRNP1, LCORL, NME1-NME2, CLEC1A, PRKD2, SRI, LY75, GRK4, DAG1, EPDR1, KRT8, CAMSAP2, DUSP4, BLVRB, RTF1, SERPING1, RAD51B, RETREG3, PHETA1, ZNF844, REXO2, SPINDOC, PIAS3, KIAA1755, ZNRD2, THBS3, PPIL4, ZBTB46, ZNF835, GH1, PCBP3, ZPBP, SLAMF7, PLCD1, IFNAR2-IL10RB, RAB5C, GPR15, HDLBP, NR3C1, CD1D, ITGB8, WNT2, CRK, EED, CEBPZOS, ABCC8, SMCHD1, CSF3, NKX6-1, POMC, PRELID1, NFKBIE, XIRP1, POLR3C, ENTPD7, ESAM, LSM3, ZNF114, LNX2, CLSTN3, NUPR1, TFRC, MIX23, KLF2, PDGFB, FCGR3A, SLC35G3, YBX3, POLR2B, KAT2A, PARG, NPRL2, SLC45A2, TRAF5, SDHB, PADI2, QRICH1, ZNF442, ADAP1, CD79B, GDPD3, UTS2, CCNL2, KLC3, RASSF3, WBP2NL, MASP2, GSDMA, CISD1, RHOA, SCN2A, MAPKAPK3, ZC3H12D, PNLIPRP1, EFR3B, ERC2, STK25, RFX6, RPEL1, TM9SF4, AKAP5, GPX4, SLC26A3, NIPBL, QRICH2, BLMH, TMBIM1, LRFN4, SATB2, COQ8A, CLDN15, CDHR4, INAVA, RAB29, PMPCA, NPIPB8, SLC30A9, RPLP2, SH2D4A, CCDC51, JAK2, IL12RB2, DHX37, NUDT17, GVQW3, TMEM60, ITGAV, PIWIL1, AP5B1, IFIH1, ADSL, SESN1, IPPK, CELA2A, UBXN6, SCAMP3, ACTL6B, PLGRKT, ING2, ZC2HC1C, SERTAD1, CALM3, EIF2B3, KLRK1, RIT1, KIF5C, IFITM2, BTAF1, KIAA0753, GPR17, CH25H, CIMAP3, EEF1A1, SMDT1, KIF26A, GDF1, INPP5E, BEND5, CCDC92, FSTL4, RECQL5, TJP3, TESMIN, DSE, MAPK11, RORC, CYP2C9, BCL2L11, TRPS1, SLC6A5, P4HTM, INHBC, TAB2, POLR2F, SKIDA1, PSMD7, FAAH, SLC25A22, MALT1, KIR3DL2, ZFP36L1, CTSS, SACM1L, CXCL5, ERCC8, TRAIP, CEBPB, MINK1, GRID2IP, MSH4, ARID5A, NPEPPS, AGAP6, CACNA1S, DSG3, ZNF280D, GPBP1L1, HOXA6, NDUFB1, DRC11, IL23R, SPMIP2, ZC3H4, WEE2, ZNF175, BMP4, PILRB, NEK6, COL4A2, ZFP69, STMN3, GRIA4, CTXN3, AMT, CHAD, KLRC1, HIRIP3, RNF114, BRK1, SMG8, GGA1, ACTR3C, TMEM200B, ZGPAT, KIR3DL1, MLLT10, NKX2-6, SETDB1, DACT3, OR6C74, RSBN1L, KANSL1, LAT, SACK1C, ROPN1L, DGKH, CYP2C19, ZNF664, EFNA1, LHFPL2, NMNAT2, SMIM5, SPAG4, NPR1, ADCY5, PSMD3, CRHR1, DBI, SLCO4A1, MRGPRF, UGT3A2, TIMP2, COPS4, FAM240C, PLCG2, SH3GL1, NR3C2, ZNF300, CIAO2B, FAM216B, FGD6, MAML2, FXYD3, NFKBIA, RETSAT, EDN3, GIGYF1, CLRN2, LRRC25, PRP4K, C18orf32, PRKAR2B, ZNF497, CCRL2, KRTCAP2, PAK4, ZNF439, GPC1, EXD1, PNKD, ZNF428, NRDC, CHRNB2, SYNGR1, ZNF878, ZNF700, SSUH2, CXCL8, NOA1, HES2, SCN11A, VSTM2L, CAPZA2, ENO4, GPATCH2L, FAT3, PER3, CES3, SPAG7, CHAF1A, VAX1, LHB, CEP295NL, ANKMY1, NEUROD4, FOXA1, CDH10, KIFC2, PLEKHH3, CYBRD1, TMEM89, FBXO17, CTSF, OTUD3, GCAT, TBX6, PPARD, NICN1, LGALS16, RXFP3, SGSM3, EFCAB3, CCN4, CDH1, DPEP3, CHRNE, CADM4, RAPGEF5, ZNHIT1, C17orf107, CEND1, ZNF684, OR51L1, BDP1, ASXL1, ANAPC5, EFEMP1, DCLRE1C, NAALAD2, NXN, FERMT1, TBR1, CAMKV, PIK3AP1, AAGAB, ZNF763, HIBCH, EPHA1, NADK, MTMR6, WDR11, ACD, CERS2, CNTNAP1, CLN5, CAPRIN2, SDF4, CES2, WDR5B, CTU2, KIF11, TMEM150C, MANBA, INHBE, SH3RF1, LYSMD3, DTX3L, MYO15B, IKZF3, PIGU, KRTAP2-4, PCOLCE, C9orf40, SPINT1, AP5M1, SCAND1, NPBWR2, DPP3, TBX18, SARS2, ZNF676, ATF7IP2, EFCAB11, TEX261, ACER2, MICALL1, C12orf43, PSEN2, TTC34, ZNF18, AK4, MIER1, METTL25B, AMIGO3, MIMS2, C11orf71, GMEB2, PARK7, IMPDH2, NEU4, GPX1, TMED4, FCAMR, CD3G, BDKRB2, GFI1, ECT2L, SPNS1, RBM5, TRPV4, DUSP16, CPTP, CCNT2, CCDC74A, AAMP, PGAP3, SEMA3F, MMEL1, ALB, DAP3, NME1, SERTAD3, SLC35F6, IHO1, CFD, SCMH1, A2ML1, ZCWPW1, TFDP2, SPARCL1, KRIT1, ZNF248, USP19, CNFN, SLC20A2, MYH7B, CELA3B, TBCD, EMSY, PIM3, ARL17B, BPI, ADM2, P4HA2, MAP1LC3A, C1orf141, TBC1D24, BAZ2B, ZNF431, APOBR, ZBTB3, CALHM1, NSD1, LMNB1, CDYL2, C1QL2, ZNF365, INHBA, EXOC5, CLK2, ATXN3, OAZ3, DPPA4, PEX14, TUBG2, INO80, FAM162A, IP6K2, CCDC28A, GOLGA4, KRT13, RFPL1, BICD2, PDLIM4, EGR2, CAMK2A, UVSSA, COX19, GOLM1, USP4, ITGAM, NES, TTR, STH, C5orf34, CLDN24, TNFRSF4, TRMT1, GREB1, IAH1, TMEM161A, BBS12, NFS1, MRPL20, SNX10, AMZ1, METTL2A, HTR4, HYAL1, NCF2, FNDC1, TNRC6A, R3HDM2, WDR6, PPP2R5E, PHF20, SLC25A33, HSD17B3, ANXA10, TRAF6, RNF123, DAGLA, MRAP2, ATP1B3, TNFSF11, ERGIC3, CDH16, OCM, KDR, RD3, TMEM170A, LKAAEAR1, BSN, SPAST, OSMR, C11orf21, NOP14, CD53, SLC9B1, LIN54, CREM, RBM6, USP12, PIDD1, TEDC2, NFATC1, SOAT1, CLEC10A, ARPC2, CATSPER3, CCND3, PKIB, CSPP1, GOSR1, ACAP3, RPL6, P2RY1, SLC2A10, EHF, IRF5, OR6A2, SLC25A28, ABHD11, ANKRD55, SPDYE3, KHDC4, OR9Q1, SMPDL3B, RHPN2, TUBE1, ARFRP1, HSPA6, MEF2C, RBM7, EDEM2, VAMP3, PGCKA1, ITPK1, KRTAP2-2, AIF1L, DLD, ADCY3, SNX33, CHERP, HSD17B1, CATIP, PGA3, POLR3K, TDRKH, DDX43, C22orf23, PLBD2, DDX56, CTSK, TPD52, SRCAP, ARHGEF12, EYA3, CDH3, ZYG11B, KIF21B, KLRC2, TFAP2D, LCLAT1, QARS1, PHTF2, MAP3K7, RUSC1, KPLCE, RASD2, TMEM26, TRIM46, KLHL17, MEPCE, CCDC112, UBE2J2, ME3, SLCO1A2, CSRP2, FADS2, SGIP1, ZNF25, CYP4V2, FBN2, SMIM3, DNAJC10, KHDRBS1, NR2C1, CUL1, SLC22A5, RPAIN, GMPPB, TMEM201, CPNE1, RPS12, MAP2K4, KAT7, KCNK17, MUTYH, KANK1, ZSWIM6, PEX11B, TNFRSF25, PSG8, CUTC, NCOA2, ACSF2, CAPN10, GATD1, KRT18, SLC4A10, CIC, GATA3, DFFA, EXO5, TENT5A, TMEM74, TOP6BL, VWA2, UBE2D3, BZW1, CABP7, USHBP1, PIK3R1, XPC, ERCC4, FNDC11, CHST1, ZDHHC24, FIMP1, LRPAP1, POC5, EBLN1, SLC3A2, RMDN2, PAM, C6orf62, CEBPZ, CHP2, TSPO, ZNF799, RPL17-C18orf32, TP53, CFAP74, LHX8, PHACTR1, GNA12, LEF1, PI4KB, C10orf105, SYT7, RBM43, TOX3, NAA11, SPATA2, ENTREP3, ERAP2, MTERF1, ROMO1, SPMIP7, FAM220A, FCGR2B, INTS11, PLA2G2E, SHTN1, INA, NXF1, MARCHF5, SLC1A5, NEIL2, FYN, TNFSF15, FZR1, C17orf67, AZGP1, SLFNL1, FAM184B, EPS15L1, NCAPG, TNFRSF9, BRD7, STAT3, SMG7, BATF, YWHAQ, OR13C3, TDRD1, CNBD2, KRT24, C3orf62, INSL4, FN3K, PTS, DMRTA1, CYP2S1, YY1AP1, CTSW, OPRL1, TSHZ3, SEC16A, ABCB10, FADS1, ARIH2, GJC3, ARNT, TMED10, ZDHHC17, CMSS1, CUL2, GSDMB, RTP3, MYOZ3, OR1A2, FILIP1L, PKIA, ZNF648, TSPAN32, MON1A, GJB2, ZPBP2, LNP1, MAP1S, PDCD6IP, ANP32E, NSF, REV3L, CSHL1, OC90, NFKBIB, SLC34A1, PELI3, DCAF16, PITX1, JPH4, CD8A, ME2, OR10A5, DTL, ADAM17, CTPS1, EZH1, FDPS, CXCR2, SIK3, OR1F1, PLEKHM1, TAF1B, GRK7, PJA2, TGFBR2, WRAP53, LYZ, TOP2A, STYK1, EIF2B2, MIER3, HOXA13, CFL2, GH2, PLOD3
